Paper: PMC10920033
Gene lists read by software from the paper's tables and supplementary files (Rummagene). Names were converted to human gene symbols, whatever the organism studied; row order is not kept.

Column: ECE3-14-e11117-s002.xlsx-TABLE_S2-Unnamed_3
Genes (530): HIP1R, CALB1, IRX4, FAM171A2, MIMS1, SPTBN4, RRM2B, AVPR2, MPPED1, PPP2R5D, MBP, MGAT4B, EIF6, SLC36A1, ESRRG, FANCF, KCNS3, ABCD4, MYO3A, THSD7A, HHIP, FAIM2, SRP68, SLC12A4, QTRT2, WDFY3, LRIT3, NAA15, RMP64, STAU2, CEP290, TSPAN18, RUNX1, MTRES1, MMP2, CAST, SPATA20, RNFT2, TCP11L2, GPM6B, LNPEP, BTBD8, MAST4, KCNQ1, NR3C2, FOXP1, KIAA1614, MYH10, OIT3, NOS1, ETV1, PTPRZ1, MST1, RBL1, BCO1, CHDH, GRM1, SORBS2, FBXO47, ELAVL3, CP, ERFE, TBKBP1, PKN2, SLC38A10, PHF20L1, EIF2B1, TSHZ1, COL6A3, MBNL1, LRRC46, PWWP2B, PCBP4, PSMA2, FBXO33, DIP2B, STEAP2, TMEM272, FAT1, TGFBR2, RASEF, CHMP4C, LIX1, NR1H4, IGFBP1, GPRC6A, CASK, MICU1, LTBP2, HSD17B10, COQ8B, XRCC1, MSH3, VIPAS39, AGO2, COMMD3, KLF12, CUL4A, CEP57L1, RFX4, ESRP2, SLC6A2, KATNAL2, GALNT1, FAM184A, LRBA, PGC, SYN3, ABCC4, B3GALNT2, RDX, CLSTN1, PLCG2, LRRC56, TRPA1, CTBP2, MAP3K10, LRP8, FMN1, DBX2, UBXN2A, AMHR2, ETV7, CDH4, SACS, GRM5, PCYOX1L, PAN3, JPH2, SHKBP1, MX1, LAMA5, NEURL1, CIMIP4, SLC25A21, PTCD2, FOXA1, RNF25, TLE4, SYTL3, VSIG10, MLLT10, MAMDC2, HEATR1, SMYD2, ALYREF, ADAMTS2, GRM2, CTNNBIP1, MYT1, PCDHAC2, KIT, TGIF1, PRUNE2, SLC7A6, ATP9B, GALR2, PACRG, PDZRN3, URB1, NOSTRIN, MAGI2, NXNL2, POLA1, U2SURP, EXOSC5, MPPED2, ANKRD55, CRTAM, KITLG, PDGFB, DDC, TNIK, HID1, PCSK5, GPR141, DSCAM, PCNX1, VPS50, TMEM144, HPSE2, TAFA5, CSMD3, HBEGF, TC2N, SRCIN1, MORC1, ASIP, APBB2, SGCA, KCNJ8, DISC1, IGSF22, RPRD1A, NHS, FAT3, ADCY5, PLCH1, TNNI1, GPNMB, MYLK3, ARID1B, ADCY2, SEC24B, KIF26A, CRISPLD1, TCAIM, KIAA1217, ITFG1, AKT2, SKIC3, VANGL1, ZNF385C, ZNF385A, CTNND2, ODAD2, TTC13, THRA, SPRED2, COLEC12, IGF2R, SLC30A7, TMTC2, PGM3, WT1, PLPPR2, ABCB4, GRIK4, MYLK, KANK1, BCDIN3D, MATN4, HNMT, PPP1R15B, RIMS2, ASIC4, LRP1B, ENTREP1, MOB2, MXRA5, HOXB9, DAAM2, CFAP97D1, CLYBL, MATR3, TOMM22, SULF1, SORCS2, MARCHF10, CCNP, PTGR3, CDC40, RARS2, HECW1, THSD7B, FAT4, YIF1B, HPS1, GRIA4, RGS17, YAP1, FOXG1, DUSP8, ARMC3, NCAM2, CDK14, MED23, ZNF326, FLT3, ALCAM, GLP2R, USH2A, STK32C, SPACA1, IQSEC2, AOAH, PAXIP1, CCN6, MYF5, NPFFR1, TDO2, PRICKLE1, TTC29, WNK3, OCA2, PLEKHG7, CDC42EP3, RXFP1, ESF1, PLCB4, GABRA6, PDIA5, IMPG1, CENPK, DEUP1, PAX6, KHDRBS2, DNAJC1, HLX, ZFPM2, SHH, DRC5, BIRC6, SEMA5A, GNL3L, OGG1, FILIP1, LPCAT1, FLNB, PROK1, MECOM, KLHDC8A, FABP4, IMPA1, TPPP, PRXL2C, FZD1, SYTL5, PTPN7, PTK7, ANKRD42, PRDM11, PROX2, PEX1, ECM2, CASP8AP2, PTPRN2, SLC14A2, DLEC1, CREB3L1, SPATA17, CSTPP1, FRMD3, NR1D1, INPP5A, ATP2B3, IP6K3, PRDM1, SLC43A3, CDC42BPA, SLC25A26, CFAP20DC, DDX24, ATP6V0A1, KCNH6, MMRN1, SERPINC1, ABHD14B, TIMP3, RTF1, SLC41A2, RFX1, PHLDB2, PIP4K2B, PPARGC1B, RGS7BP, ABCB11, MRPS31, KMT2C, PKP1, TASOR, EMC10, PTPN13, KCNH1, UNC5C, NINJ2, DNAAF10, COQ2, HDIP1, CCDC90B, SUPT3H, PIK3CD, ADGRV1, MUC6, CAMK1, ANKEF1, ACAA2, PDZRN4, MRPS33, CLASRP, RBMS3, TMEM125, GABRA2, MTUS2, SYNJ1, PRSS23, WDFY1, CYP7B1, ZFHX4, KIF18B, SNRNP35, LTBP1, GALNT7, PRIMPOL, MTR, ARHGEF12, SGSM3, BABAM2, CPNE4, DGKH, CHODL, QRICH2, OTUD4, ANO6, CADPS2, BORCS7, HDAC5, GALC, RBM6, GUCY1B1, PIK3CG, OBSCN, GPR137B, COG1, CMIP, PLCD1, MEIS2, FGF18, CDH19, ANO5, CCDC9, PLCXD3, CCDC40, KLHL3, CCNI, MAST2, FTO, FTCD, DUS4L, ATAD2B, MRPL45, OGFRL1, LSM12, SYT6, MGME1, CNTN2, CACNA1I, EXT2, GC, TIAM1, PHEX, YLPM1, CYFIP1, GDF7, GCC2, NRXN3, SCUBE3, SLC24A3, DPP6, KLF11, ATP5F1A, KALRN, CNTNAP1, ERI3, ZFC3H1, SMPD3, SH3BP4, TTC7A, HSDL1, GSX2, CACNA2D2, PCNX2, PNPLA2, MAP3K13, GPATCH2, TMEM65, XRN2, SPATA4, CCDC158, LRRC27, METTL4, BICRAL, DPYD, GHR, CCSER1, TUBGCP5, MRPS22, MOV10L1, SEPTIN8, ABCA12, SPC25, SLC33A1, EYA2, AFMID, QTMAN, ADGRE5, CLDN11, MTX3, DPH6, CRYBG3, MYBPC2, RFX6, ARHGEF7, HEMK1, ALDOB, CCDC146, LHFPL3, BCKDHA, ALK, LURAP1L, MGAT3, SLC4A9, RBL2, HYAL2, PDE1C, GOPC, IKZF3, MEIS1, FASTKD3, KCTD18, ADAM11, FGF19, ITIH4, SLC6A18, MYCBP2, SCAF8, ILKAP, PREX2, IFITM5, ANKRD13D, CPS1, EEFSEC, SLC25A13, PLEKHG4B, LCA5, DNAH11, PIK3R3, VWA8, CASD1, MEI4

Column: ECE3-14-e11117-s002.xlsx-TABLE_S2-Unnamed_8
Genes (561): DUS4L, CCNI2, SCHIP1, MAPK8IP1, FAM120C, G2E3, CYP7B1, PTH2R, TBC1D4, GPR143, FNDC1, CACNA1F, RENBP, CLSTN2, OBSL1, CSTF3, NHEJ1, RPGR, GNL1, PROX2, DENND2B, SEC31A, DPY19L4, GARS1, NUBPL, SCGN, LRBA, ATG7, XRN2, MAGI2, MIDEAS, HIPK2, SYN3, KANK1, C3orf52, IPO11, ESRRB, FCHO2, MARK1, ERG, FYB1, POU2F1, CCND1, RYR2, SLC4A1, MFSD6L, CRELD1, KMT2C, YJU2B, VWF, THSD7A, TGFBR3, DIS3, CELF2, CLSTN1, CACYBP, VPS13A, TECTA, WDR48, CCDC9, USP6NL, ANKRD49, RUNX1T1, GYG2, AGR3, OSBPL2, TRMT61B, LRIG1, DUSP6, TRPM6, FER1L6, PHKB, KIAA1958, RRAGD, TTC8, BTBD19, EXOC4, AVPI1, CACNA1I, SLC12A4, HMGA1, SEC22C, SGK3, HNF4A, CELSR2, COL6A3, CSMD3, PIBF1, RND2, KIF26A, C1GALT1, CTNNA1, HTD2, AMPH, ROPN1L, CREB3L1, SLC25A21, KANK2, LTN1, TMEM132C, DARS1, BMP2, ORC5, PLRG1, TOR1AIP1, QRICH2, DNAJC1, TYRO3, ADCYAP1R1, TTLL6, LMTK1, BICD1, HYCC1, PRTFDC1, PRR5L, AFAP1L1, MIB1, SPOCK2, TMEM151B, KAT2A, DNER, MTA1, RAB21, LRRC46, NETO2, CAPN8, RNFT2, DNMT3L, FBXO8, MRE11, FAM135A, FERRY3, TMEM144, GPT2, DGLUCY, RHOJ, GALNT11, TG, NCOA6, ANKS1A, TOMM7, ANKRD40, CYFIP1, PHLDB2, BRWD1, STK3, DEUP1, ELP4, CYB5R3, MST1R, ZNF236, MGLL, SLC6A5, KAT14, CEP350, C3orf38, MTSS1, GLS2, COLQ, FGL1, ARID1B, ADRM1, SCN3B, CSF2RB, TBC1D9, ITPKC, TBKBP1, CDK14, KCNK9, G3BP2, SESN1, TRANK1, NT5C3B, HECW1, LONP2, HDIP1, CCNP, ZNF521, PDCD10, DOCK7, PREX2, XRCC1, SLC7A14, PLCG2, MYO10, RBM33, VTA1, PRUNE2, SPTBN4, ZNF142, DHX29, DGKZ, HCFC2, TAFA5, TGFB1, PRRT1, NKIRAS2, ARL6IP4, SOBP, WWC3, EHMT2, BZW2, TRAPPC3L, LBR, KCTD18, CDK4, ITGB4, NAP1L1, SNAPC3, PIK3C2A, FLT1, TMEM242, KDM5B, CHMP3, NEUROG2, PKD1L2, SS18L1, PREX1, SCUBE1, TRIM44, SLC29A3, CACNA1G, CDH26, OXSR1, RANGAP1, RNF180, PTPRF, EPHB1, NKX2-2, ESPNL, KLHL1, SCUBE3, ZNF346, MPP7, ASIC4, CNTN2, CLPP, SLC38A9, RFTN1, SMARCC2, PRXL2C, EPHA3, NKAIN2, PNPLA8, PTPN14, SHH, CHD9, P3H4, LRIT3, VIRMA, ZBTB1, CMIP, KDR, TRPC4, PRKG2, SESN3, RXFP1, SLC19A2, NXNL2, POLR1F, DISP1, SHCBP1, MIPEP, GORASP1, TFAP2B, TTC13, FCHSD1, ST3GAL3, SLC7A6, NPFFR1, AVPR2, LRP5, CADPS2, EIPR1, MALRD1, ACTN2, DAG1, PPFIA2, TLX3, ARHGAP5, BCHE, KLF6, TAB3, GCNT1, PLPPR2, TMEM171, CA13, HTT, CDH23, PTX3, RAF1, RIPK2, RASGEF1C, NEK4, CDC5L, SPACA1, CPNE8, BLVRA, PTPN21, LIN52, RNF157, SORL1, AACS, TMC8, AGO2, ABCA12, ELOVL7, NR1H2, SLC6A2, RAPGEFL1, RNF213, KHDRBS2, APBB2, FGD1, ID4, PRDM1, ELAVL3, SLC25A13, SCN4A, NR2F1, KCNH8, ABHD5, CAST, DGKG, PCYOX1L, POLH, JARID2, CIMIP4, GNPTAB, QTMAN, CRTAC1, RAB4B, MRPL3, NPY2R, PRR5, CEP83, IARS2, RPS6KA3, YIF1B, SLC4A9, TOM1, ZFYVE27, DUS1L, ABCB11, VSIG10, ARF1, KALRN, NOS1, KCNK1, SLC46A3, PRPF6, DNAJC24, ANKZF1, POU6F1, ASCC3, SLC39A13, NTN4, DUS2, MYLK3, THSD7B, SMC1B, LMOD3, FAM151A, NISCH, ANO4, EEF1A2, OBSCN, EDAR, CHCHD3, PHTF1, RAPGEF6, POLD1, CDH5, AVL9, PDCD11, DHX34, VPS35, UNC50, ERBIN, LRRK2, ESRRG, PRMT3, CFAP43, SACS, CHORDC1, SOX21, TBATA, XTBD1, FAM53B, SVIL, ITGA2B, SBNO1, ARHGAP23, SPAG9, HIKESHI, LPIN1, CELSR3, GPRC6A, ADAD1, PDE5A, ZRANB3, DNAH10, RAB1A, KCNQ1, BLZF1, TBX21, WDPCP, AXL, TLK2, PITPNM1, PGRMC2, SLC22A16, CS, COL12A1, TBC1D32, PCSK1, PXK, LTO1, STRN3, PIP4K2B, USP18, KIT, LIN7B, NELL1, AKT2, LRP8, YBEY, SLC6A19, KCNK15, GUCY1A1, TBCEL, CFAP65, SPATA17, KLF5, GAS6, MTREX, PIK3C2B, DPF1, LANCL2, PLXNA4, AGPAT4, PNMT, ASB5, LRRC8C, PROK1, RPS13, VPS39, IL17RB, TRIO, DNAJA2, SIAH2, THNSL2, RASGRP1, ERI3, STAU2, PIK3CD, RIN3, MMP2, APOB, CRMP1, TLE1, P4HA1, CARNS1, CCDC88C, RHBDF2, LYRM7, SKOR2, ANKRD10, ASB15, DLC1, RAD9A, TIE1, MPPED1, CRACD, TM4SF4, FILIP1, CSMD1, PIK3R3, PRMT7, AFDN, NCOA7, CCDC97, PGAP3, GLRA2, CDK19, DIDO1, PPFIBP1, SLC26A7, RBL2, ITPKB, SYCE2, RARA, CASK, ZBTB7C, FAM3B, CACNG2, AKAP9, SKAP1, PSME4, ZFHX4, USP38, HCFC1, CDK12, SMAD2, WNK4, RBM46, TBC1D22A, SMPD3, KCNK6, SRCIN1, ANO5, TSPAN2, PLXNA3, ADAMTS3, DRC11, MTX3, NUDT6, PARL, CD47, WWC2, MFN1, NSMCE2, SGCA, FAAH, CNTN5, PSMA2, SRD5A2, UBE2K, TLE4, EIF4G2, ACTMAP, RALYL, OVOL2, ABCC12, RSAD1, FRMD3, DUSP5, TTC17, NFIB, PGF, SNTG2, KCNJ8, SMUG1, TBL1XR1, VPS8, IRAG1, ABCA4, PPP2R2D, HOXB3, CCDC91, SBSPON, EFHD1, PPP4R3A, CLRN3, ITFG2, UMAD1, TWSG1, CFL2, INPP4B, ARHGEF12, DMAC2

Column: ECE3-14-e11117-s002.xlsx-TABLE_S2-Unnamed_13
Genes (504): EPHB1, SLC12A4, LOXHD1, UBE2N, DNAH11, ARID2, KCNQ1, COLEC12, CCDC40, MEIS2, RPF2, ROCK1, ACMSD, SUMO3, ZRSR2, GLMN, AHSA1, GRAP2, MST1R, SPRYD7, RMC1, FHIP1A, PRKG2, AVPR2, NCOR2, SBSPON, CNOT7, BCL2L13, EMC2, TMEM9, CTDSP1, PBX2, AP4B1, E2F1, VSNL1, DNMT3L, INF2, CLSTN1, RIPK4, ARHGDIA, NDUFB1, ZEB2, GPT2, TRPM3, RCAN1, RNFT2, CFAP92, SKIC2, MYLK3, AFDN, CACNA1S, PSMD3, DIP2B, BTLA, WDR19, INAVA, UNC5C, DLX5, N4BP2, SYCE2, RLN3, EMB, NT5C1B, BIRC6, SLC29A3, FBN2, KCNK6, EIF4G2, EOGT, CDC20B, SRCIN1, CYRIB, CDC40, EPRS1, ESRRG, KCTD8, GTF2H5, TM4SF4, ADAM22, HDIP1, PLXNB3, AP1S2, E2F8, FER1L6, SHKBP1, USP18, ABCC12, CDH4, LRIG1, CFTR, PLD5, BRPF1, VPS35, LRFN2, MDK, CER1, PHLDB2, RGS6, LAMB3, BRD10, ITGA2B, NSF, NYAP2, LDLR, ATP2B3, SMARCA5, SLC36A1, CA13, PCDH20, IGFBP3, HECW1, CEBPZ, KCNQ3, TAFA3, ATG7, TOMM34, INO80, EIF4E3, SKOR2, ZMAT3, G3BP2, DGLUCY, RPL23, TIPARP, NPS, SNRPF, SETBP1, ADGRG6, KIAA0825, MRPL43, AGL, CCNP, IQCB1, HBP1, HIPK1, KANSL1L, MTR, SLC6A2, BLTP3A, CALHM6, MUTYH, IKBIP, TTC13, PFDN1, ASB1, GNAI1, STK32C, GSTM4, PHKA2, CHL1, SPAG6, BCO1, BRCA2, ADCYAP1R1, DCK, ARHGAP15, ANKRD49, SNED1, CLUL1, SLC7A6, SEMA3C, PRTFDC1, SORCS3, CENPN, QRICH2, CYP7B1, PRKAA2, TBL1XR1, SLIT2, SLC30A7, TSPAN18, GRIK4, TRIM24, ADAM11, SLC7A6OS, KLF5, NPAS3, PKN2, ADCK2, UBTD2, MKRN2, PDGFRB, VSIR, TMPRSS3, FCHSD1, MBTPS2, DNAH5, FHDC1, SERGEF, MAP3K8, TMTC4, LONP2, TRHDE, CHORDC1, RAPGEFL1, TOPAZ1, RNGTT, SLC16A1, AARSD1, ATP6AP2, TRIO, KRIT1, CHRNA4, ERC2, ANKHD1, SIAH1, IRAG1, TUBGCP3, NOSTRIN, ERI3, IGFBP1, ACTL6A, CNDP1, PDE1C, FXR1, FAAH, CHD9, PREX1, MYO7B, NUP37, SLC4A1, NUAK1, ARL8B, DSCAM, GNAT2, SLC6A13, RNF213, ANKS1A, TFEB, HSPH1, UNC13D, KIF18B, NXNL2, STAB2, INTS10, RAF1, CACNA2D1, VGLL4, ZNF366, GEN1, SCAF11, CROCC2, DAB2, SLC10A7, PICALM, TRMT61B, FRK, DENND2C, CFAP52, PCYT2, INTS13, FASN, GAN, METTL25, CC2D2A, TAC1, LGR5, SEMA5B, USP25, LIN7B, AGR3, ZNF800, CACNG2, RAB7A, POU6F2, RC3H1, FAT4, CSRP2, WDR86, CDC23, CCN4, RASEF, SNX6, DOCK10, EED, SOBP, NR1H2, MAPKBP1, LAMB2, CRMP1, NSMCE2, CRYAA, RFTN1, BMPER, IK, ATP2B1, SLC6A5, NEK5, ALK, SENP7, ARK2N, PIK3R3, PAICS, SASS6, COMMD3, KIAA1217, SPAG9, GPR158, C5orf34, C10orf88, INPP4B, SPTBN4, EXOSC5, ST3GAL3, DNAH10, DYM, C8orf74, THRA, IPO8, TBX19, WDR11, NPEPPS, DCLK2, CAMK1, OGFRL1, MAB21L4, ATP7B, CAPN8, CD47, PPFIA2, HERC2, SERPINC1, EEF1A2, PTCHD4, PRMT7, SP4, SACS, COCH, SLC6A6, PIK3C3, BSX, OIT3, COG5, SIM1, PRIMA1, C1orf74, ITFG1, ATP1B3, RUNX1T1, IRAK1, MTX3, CNOT10, DENND2B, NKX2-3, ESYT1, KCNH8, MST1, ZBTB21, GPNMB, TMEM171, PTPRD, GPRC6A, PLA2G15, RAB3C, PARP3, ING5, STS, UCMA, ATP11B, ARHGAP42, SMARCC2, PDLIM5, LAD1, TBATA, XRN1, ITPR2, WAS, ENTPD7, ASTN1, CHID1, SGCA, LLGL2, ASCC3, AACS, ITFG2, PTPN13, NCOA2, GADL1, UNC80, TPP2, COQ3, KIAA0319, MMP2, GPX3, TDRD5, KCNIP1, SPIB, GINS1, HOXC4, CYFIP1, ELAVL3, GRM3, DISP1, HEPHL1, SVIL, EPN3, VWF, AXL, OBSL1, ASB15, NRIP3, GAD2, UBA3, KIT, ADGRF5, SHISAL1, PIBF1, MRPL1, SCN4A, C8B, NCAPG2, CTNND2, SNRNP35, NAT9, NECTIN3, DEUP1, SFRP5, NAP1L1, RARA, KCNH4, ESRP2, TC2N, HIPK4, FAM117A, CDH11, PIWIL4, ATP5PO, DNAJA2, DUSP16, PLPPR1, XDH, TBKBP1, KIDINS220, DIAPH3, RALGAPA2, RBFOX2, FZD1, MRE11, SMIM11, PLXNA3, PCCA, TBX21, KCNJ8, KAT14, NOS1, LRP1B, INPP5A, RAB2A, SH3PXD2A, TUSC3, GREB1, TBC1D9, SHISA3, PSD2, CFAP46, ETV1, RAPGEF6, KIF21B, GAS6, MYCBP2, KDR, NSA2, PIK3CD, PI4K2A, UBR5, CEP43, MPPED1, PCDH17, AKT2, C21orf91, TRPM4, SHPRH, RUNDC3A, SOX6, USO1, MGA, DENND4C, PBRM1, NSD1, TRIOBP, TNS4, SDE2, CDH23, LTO1, LAMA5, GALNT1, PTPRF, ASB2, DRC11, RYK, SPRED1, EDAR, BRD9, SH3RF3, CTDSPL, PCMTD2, SPMAP1, MPDZ, UBE2K, DSE, CRACD, MYT1, PPFIA4, MCM8

Column: ECE3-14-e11117-s002.xlsx-TABLE_S2-Unnamed_18
Genes (300): CCNG2, PCBP4, NINJ2, MMP16, SOX6, ADCY2, EPHB1, MTR, GADL1, PCDH20, SBSPON, TLR3, WSB2, NCOA6, JARID2, KALRN, REV3L, FN1, IQSEC2, PSAT1, FAM151A, ARMH2, THSD7B, CCDC171, TUSC3, SFT2D1, BACH2, SELENOF, TMEM91, ERBIN, COA1, LGMN, RBFOX3, CCDC93, CTNND2, TTK, NEK5, TMEM132C, UCKL1, PMPCB, AASS, DNASE1L3, PLCD3, TRIM29, ZNF142, RMC1, SYNJ1, NR4A1, DIPK1A, NCOR2, ACMSD, MTREX, STK32A, RGN, PCM1, TNIK, PLAA, PPM1H, PTGES3L, SRD5A2, PACRG, SYN1, GLB1L, CACNA1F, LAMA5, TUBGCP5, CNDP1, DDX55, MCF2L, FER1L6, RIT2, FBXL7, MUC6, NECTIN1, CCDC158, PIK3CD, NPEPPS, ROR1, CSMD1, NRXN3, TNR, DPH6, ABCA12, ADAM11, OAF, CPQ, CACNA1I, SEC24B, PNPLA4, FBN2, ADA, HIPK1, SCN3B, NTSR1, ASPSCR1, NSMAF, NUBPL, DPP6, SLAIN1, HHAT, SORCS2, NDNF, KIF5B, CRELD1, TTC7A, RANGAP1, EYA2, MALRD1, DYNC1I1, EFNB2, CHGA, PSAP, PCARE, SKIC2, COL4A1, POU3F2, EPHX1, PRKN, RPGR, APP, AFMID, ITPR2, RFK, TTC7B, ATG4C, ZBTB7C, LSAMP, CELF2, DTNBP1, KDM4C, SUPT3H, FOXP1, SYN3, KMT2C, OBSCN, INPP5A, FTO, ADAM12, PTPRD, OXLD1, D2HGDH, ANKRD29, SS18, SLC15A4, TMEM132B, DOCK1, UNC79, AP3B1, DOCK2, IFT74, SH2D4A, GRM1, PDK2, VSIG10, LRBA, CTBP2, JOSD1, ABCC4, MADD, SETBP1, DNAH11, MID1, LRIG1, ASF1A, CFAP61, OXSR1, CROT, PTPRN, OSBPL5, PSME4, SH3KBP1, ESRRG, RNF150, CSNK1A1, SNTG2, GJA10, ATP7B, NDFIP2, AK7, NRCAM, GHRHR, PTPN21, HIP1R, RNGTT, CDK14, WNK1, TAFA4, DNAJC1, CTIF, CCNP, FYB2, SPATC1L, ATP2B3, SERPINI1, TDRD9, TUBGCP3, MPDZ, SLC4A1, FGL1, RNF41, TRIOBP, RNF180, MMP27, TAFA5, CYGB, TAC1, COLEC12, TENM2, RNF103, MTNR1A, PREX1, GEM, FAT3, ARMC10, RAPGEFL1, SAMHD1, ILDR2, MOSPD2, PRDM5, MPPED2, QRICH2, ACSS1, KATNBL1, APOB, PHF5A, MMS22L, MRS2, IBA57, CARNS1, PPAT, RFX3, SV2C, TRIM55, TEF, PTK7, KLHL32, BRF1, RBMS2, SNAP25, LDLR, SUMO3, R3HCC1L, CYRIA, TRAPPC9, DUSP7, RTTN, IMPG1, TRPS1, ITPKB, EZR, ITGA2B, GAL3ST2, RIMKLB, MAP2, UBXN2B, PLCL2, ECM2, CACHD1, SASH1, KIAA1217, FBXO32, CEP128, DIDO1, TCEANC2, LAD1, ESYT3, THSD7A, EHHADH, FNDC3B, INSYN2B, FGF19, PTPN22, FAM53B, NPAS3, RRP15, NECTIN3, FHL2, NBEA, EXT2, RGS6, CDH11, FOXP2, TENT5A, CEMIP2, CNTN5, AKAP3, RAPGEF2, EHBP1, CCR10, KIF26A, CDH4, SLITRK3, TATDN1, FAAP100, GALNT14, POLA1, NAPEPLD, ORC3, LAP3, VGLL4

Column: ECE3-14-e11117-s002.xlsx-TABLE_S2-Unnamed_23
Genes (334): PTPRF, PDGFC, PGR, PRTFDC1, PLXNB2, STAT4, QARS1, PDE6H, JPH1, NPAS3, CYP7B1, ARHGEF12, ASB1, AGFG1, RASGEF1B, RALGAPA2, ME3, ST7, BTBD16, EEPD1, LRP4, SLC35F1, ZEB2, CRH, CHRNA4, LHFPL4, DNAJC24, KPNB1, RFX6, PTCH1, SMC5, PPARGC1B, CLSTN1, SYNPO2, ESRRG, RELN, TEX264, CACNB1, MAP3K15, CLIC6, SLC16A14, ATF7, POU6F2, MTRF1, MEOX1, IKZF2, FILIP1, DPF1, RASGRP1, RAG1, COL8A1, QTMAN, OTOGL, EBF3, PLCL2, ZNF827, CNNM2, NPHP3, BZW2, PRRT3, SOX5, MAPK10, TRAPPC12, MZT1, HIVEP2, MALRD1, PDK3, SEC22A, PLPPR5, AGK, GLS2, CARM1, OAF, PIK3C3, MON1A, PRKN, DPYD, FGD4, PDCD4, PTPRN2, RALY, TCF7, KLHL3, XRCC1, ACAD9, KYAT3, KCNE2, GRIK4, TBL1XR1, PTPRD, BHLHE40, CENPF, CHAF1B, ACTMAP, LIMS2, MCM10, ARFGEF2, DGKB, ABTB3, RRM2B, NR4A1, SEMA4G, RBM17, RYR2, EIF3E, TRPS1, PRUNE2, SLC6A2, ERC2, HELQ, HECTD3, ZFHX4, BRD10, PSMC2, COMMD2, BCO1, ERLEC1, NR1H3, EGFL8, PBX2, ITPR2, EFCAB7, AKAP6, NECTIN1, PLXNB3, FBXO48, NINL, ANXA3, ANKHD1, EVI5, NTF4, SYTL5, SCN4A, VWF, RSPO2, POU3F2, SLC43A3, PIKFYVE, IL17RE, CHRNA9, FAM117A, CACNA1I, NUP54, TSHR, ANGEL2, PHACTR1, PAG1, CDH11, SLC6A12, GPN3, BRD9, CRTAM, AFAP1, NBAS, IFT80, CARTPT, FOSL2, USP6NL, DOCK3, NCAPG, BCAR3, STK3, SLC1A7, CTNND2, LHFPL3, ENPP1, C9orf72, SKOR2, VPS41, SLC35A1, FAM110C, IQCJ, RPL22L1, MYO6, MRPL47, FAM135B, HS6ST3, ZIC2, SKIC2, BIRC6, ERC1, KCNH6, USH1G, ST8SIA6, SDC2, TECTA, TOGARAM2, TMBIM6, SALL3, CADM2, LHPP, ITIH5, NNT, CHL1, CSMD1, FARSB, ZNF385D, SCN3B, CNTN5, DOCK2, AVPR2, NKAIN3, CRACR2B, PPP1R9A, COL4A1, DTL, CLCN4, ARHGAP1, SLC7A6, TGFBR2, PIK3CD, ANKRD42, MYH10, KMT2C, AP2A2, AASDHPPT, ATP2A2, CDH5, QSER1, MSC, GADL1, F5, ANKRD16, ANKRD6, CACNA2D2, TRIM24, TG, WWC2, DGKG, RAPGEF2, AASS, SCG5, C8orf74, TRIM29, FRMD4B, RIMBP2, PARD3, FCHSD1, BSX, ACLY, PREX1, JAG1, GPR142, FOCAD, OIT3, PHKB, MBOAT2, LRBA, SNTA1, MGMT, RBP1, CENPN, HSPA8, RBFOX3, PDE3A, HSDL2, FAT3, GALNT6, PREX2, ADARB2, USP18, MAML3, HAL, PLD1, PLA2G12B, SEPTIN3, LAMB3, NKAIN2, MTERF3, CACNA1G, KCNV2, BATF, MOB3B, PFKFB1, SRCIN1, PFKL, TOX, ATG13, SLIT2, PTPN21, LPCAT2, RBPJL, CNTNAP2, SLC9A7, ERI3, LAMA5, PUS7L, ACADL, TNIP1, MED1, PSME4, BEND3, FAM89A, UCKL1, AFG1L, EXT2, ESRP1, EIF3H, TAFA3, LRP8, PID1, INSYN2B, CMTM7, CCND1, DPF3, ANKRD55, DIP2C, ACYP2, TEPSIN, PARP12, KCNS1, SETBP1, FTCD, MON2, ELP4, BDKRB2, QRICH2, PHLDB2, IK, GLT8D2, PIK3CA, GHRHR, PTPN14, BBS7, GAN, KCNQ2, CRACD, KIAA1217, NR3C2, IRAK1, BAZ2A, SLC33A1, COLQ, PRKG2

Column: ECE3-14-e11117-s002.xlsx-TABLE_S2-Unnamed_28
Genes (301): FREM1, CFAP46, FGF6, SLC15A4, EVI5, LMTK1, PLPPR5, TRPM3, RNF25, PRKG2, PFKFB3, MCIDAS, CHRNA4, KIAA0319, COL28A1, RPUSD3, NCAPG2, SLC25A21, LAMB4, MSTN, PDE5A, RFC1, ZEB2, BORCS5, CAPN3, DMAP1, TM4SF4, AMBRA1, STX3, MEIS2, PARD3, MPST, GNL3L, CCDC14, ARSK, SHOX2, RFX6, SORBS2, CLMP, KCNK12, GKAP1, ITIH5, EXOC3, GRB7, CCDC158, ACSL1, SLC12A4, PKN2, FLNB, HCRT, GPR179, DNAH11, PLCL2, TRNT1, PLCB4, PCDH17, INPP5A, SYNE3, QRICH2, OSGIN1, TMEM212, HEPHL1, POU4F2, ABCF1, KMT2C, ACOT11, NOD1, PWWP2B, SLC25A23, PLA2G12B, CEP131, PSME4, GRIK4, SLC19A3, IKZF3, KIDINS220, KCTD17, MAPK12, P4HA1, NDUFB5, THSD1, CFAP61, ARF3, THSD7B, ADSS1, SMYD1, CELSR2, FSCN2, VCAN, FRY, SYT16, ZFAND1, UBA3, TMEM132C, B3GNT2, TMEM98, CDKN2D, ARHGEF26, TAC1, PKD1L2, ARMC10, IKZF5, LRP8, ITGA2B, EPS15, SMAP1, MTIF2, NALF1, CLSTN1, SPRY2, KANK2, SLC6A2, ABHD6, CACNB3, ZDHHC22, CABP2, ACP5, LAMB3, PDE1C, SFRP4, FHIP1A, SPATA17, AGAP2, FYB2, IK, FZD8, ATP2B3, PRDM4, ELOVL5, PLXNA4, MRS2, DISP1, SS18, MDFIC, DDX23, GARS1, EGF, PYGB, RAB6B, GPX2, FXN, PDLIM4, SCRN1, DYNC1I1, CCNP, YJU2B, ARMH2, SYTL5, CRTAM, ABCC4, COL6A3, LTBP1, IGFBP1, FLT1, STX2, IL17RB, CDH5, RRAGD, PFDN1, UBR1, CCND1, CPSF2, KIAA1549L, FAM124B, METTL24, PACRG, OTP, ST8SIA5, PLA2G15, ADAMTS3, RNF213, PHF11, CIMIP3, CXCL13, TNR, TM4SF18, SUGCT, TNIK, COLEC12, RNF139, ZNF704, ATE1, PTPRQ, PRSS23, SLC4A1AP, PLPPR2, OBSCN, CPB1, PDIA6, TRIM29, ATP6V0A1, AASS, CNOT6L, ITGB1BP1, PTPN12, MAPK8IP1, KLB, DDX55, AASDHPPT, RWDD2A, TNN, NT5C3B, CTNNBIP1, EPOR, FAAP100, NRP1, PDE3A, AP1AR, PTK2, RBM17, AMDHD1, SLC4A4, RIC1, NPAS3, NFIX, MAPK10, NPS, GAB1, ASPN, UBASH3B, NXPH3, LAMB1, PLXNB3, NR1H2, GPAT3, ALPK1, NEK10, DIPK1C, CHL1, SLC7A11, CNNM1, NSMCE4A, SIGLEC15, UCKL1, KATNAL2, AQP2, GAS2, SRCIN1, SCARB1, SYP, CGA, HTT, SKIC2, SMPD3, PLXNA3, ASAP2, STARD3NL, FOXJ1, SEC22C, RBP1, GSDME, IHH, TSEN2, CHD9, MIDEAS, SRPX, CRNKL1, ESRRG, PIK3CD, INHBB, ADAMTS2, SMG9, WASHC5, NFATC3, XRCC4, COL8A1, PTBP3, RAB30, CROCC2, ANO6, IMPA1, ATP2A2, SKAP1, CENPF, FYB1, CHST15, AMPH, OSBPL1A, MCUB, SLC46A2, PIP4K2A, GPRC6A, MAGI2, PRRT3, FBXO32, FABP9, PTPRN, NDUFAF3, GJC2, FGD6, MBP, LAMA5, MTNR1A, KRT12, PCSK5, CHCHD3, DMRT3, PCDHAC2, ESPNL, PTPMT1, PARP8

Column: ECE3-14-e11117-s002.xlsx-TABLE_S2-Unnamed_33
Genes (396): CHRNA4, RASGEF1B, EFR3A, CYB5A, SDK2, ANKRD50, SCO1, NANP, PIK3C3, ITGA8, CERS6, CARD14, CELSR2, DOCK4, GAD2, SLC9A9, FBXO32, NPEPPS, HABP4, AFDN, TMEM70, NEK10, BRSK2, LRP1B, TRIM29, PRRT3, NRXN1, TOB2, DHRSX, FZD8, HHIPL2, DUS4L, PLD1, ELAVL2, SEPTIN3, ADARB2, TUBGCP5, QTMAN, TSPAN2, MDFIC2, LIN54, PDE3A, CSMD1, SPATA17, CHSY3, AGO2, MAP3K4, UBE3A, SLC7A2, SNAP91, ANO6, UMODL1, RC3H1, PPP1R13B, PDLIM5, AARS2, MAPK10, CC2D1A, NEK11, SPP1, C1QL3, NCK2, POU4F1, PCDH9, SLC24A4, MBLAC2, CDC42BPA, ACBD6, RELN, NSMCE4A, PRKG2, NAALAD2, SH3RF3, MMP27, TCN1, ATP9B, LRIG2, PROX1, FOXP4, D2HGDH, FOXN2, ARFGEF2, AASS, ANKRD42, ZIC2, INPP5A, KIAA1549L, SOX14, CCDC91, MCTP1, NCOR2, FOXM1, PTPN4, APBB2, NFATC1, TMEM132B, GOT1, GRAMD4, TES, RIT2, OSTM1, DOK6, TOLLIP, DPH6, MAST2, BBS9, SPDEF, HOGA1, KIN, NBEA, SULF2, AP2A2, POU2F3, ATP2B4, FOS, HIPK1, FAT3, GPM6B, RNF213, CNTLN, DPP6, CMSS1, GPX2, FAT1, PLXNA4, SCHIP1, SFRP5, MATCAP2, LPGAT1, BEND4, HEXIM1, CTIF, GXYLT1, CDH23, SPIC, PRRT1, MYT1L, MLLT3, TSHR, PTPRN2, OXR1, KLF12, JAKMIP1, ATG7, RAP2A, SNX16, HIPK2, SLC4A9, LOXL4, TRHDE, TEKT3, DZIP1, ARF1, SYT6, KCNK2, DHX37, TMX3, ARIH2, SMARCE1, NUBPL, GART, RAD54B, GRIK4, ORC5, AMBRA1, CELF2, GRM8, EPG5, KLHL29, PANX2, DIP2C, WASHC3, EDAR, TSPO2, ITPKB, CECR2, SH3KBP1, HHIP, CADM2, LRRC55, CNTN5, KCNH5, ZNF521, OC90, STX8, CMIP, NDUFA12, LTN1, PHF20, MYOG, ARSI, TIAM1, ETV5, PRSS12, TMEM179, GRIA2, SLC43A1, WASHC5, FAM184B, OBSCN, UNC79, ABCB9, LRATD2, ERMARD, PAPOLA, NKAIN4, AFG1L, LMO4, LMTK1, CSMD3, FRMD4A, DNAH17, NR2C1, ROR1, NECTIN1, MIB1, FOXL2, EML6, RXFP1, NISCH, PPP1R16B, PKN2, CPED1, SLF1, NOTUM, ZSWIM6, ELOF1, TAF3, CALM1, COL8A1, PANX1, LATS2, CLHC1, ARSK, PRIM2, TRIO, MAGOH, HAPLN1, SNAP25, NAALADL2, MGME1, METTL14, MTG2, ZFHX4, LIN7A, GRM5, COX10, YJU2B, FRMD4B, COL9A1, TRAPPC9, RBM17, JCHAIN, TRPS1, SOBP, FHDC1, UBAC2, NELL2, SEMA5B, ITPR1, ST8SIA5, TTC39C, TMEM205, COLEC12, TRIM8, QRICH2, PTPRQ, PRKCH, HAUS7, UNC5B, LRP5, IKZF2, SBF2, SLC44A2, DNAH11, TRPA1, TAFA4, SETBP1, PBX2, SLC7A14, CDH4, CHCHD3, SLC44A4, SLC1A2, ANO4, PDCL2, SVIL, PLEKHA7, HIP1R, PDS5B, IMMP2L, PNCK, ACOT12, EXOC4, ESRRG, C1GALT1, STC2, KMT2C, RNF217, GPBP1, GARS1, ARID4B, JPH1, PUS7L, SIKE1, HOXC4, ADGRB3, AASDHPPT, SYNPO, ST7L, DNAJC7, ARHGAP10, PLK2, HPS1, ABCB10, MYOM1, NYAP2, CLSTN1, SOX5, CDH26, IGFBP3, SATB1, TTC22, PEX3, LOXHD1, TMEM196, C7orf57, GPR37L1, HTD2, AFG2A, MCM6, LCT, GRIA4, RARA, TMEM65, ARHGEF28, SLC2A13, ALCAM, XPNPEP1, PLXDC2, YWHAB, SUCLG2, DPYD, ZC2HC1C, LAMB1, PNPLA8, HOXB3, EPHA3, SLC5A7, TOX, FAT4, GJA1, FREM1, DLX3, IMMT, POU6F2, FOXP2, AGAP1, LRBA, KIF27, SORCS3, ARPP21, ASB15, KCNE2, DLGAP2, ABTB3, EPHA6, MEGF10, TIMP3, NSUN4, FGF3, SORL1, SLPI, PPFIA4, OTOGL, VIPR1, CTNND2, TM7SF3, AP3B1, ERBB4, IMMP1L, SPRTN, TAMALIN, ARTN, SLC26A6, FKBP14, TCERG1L, ANKRD52, PKD1L2, DNAH5, LBH, INSIG2, WDR26, FAM135B, OLFM4, ABHD17B

Column: ECE3-14-e11117-s002.xlsx-TABLE_S2-Unnamed_38
Genes (84): GPR84, EEFSEC, CNTF, GAB1, INHBB, ESRRG, THAP4, EIF2S2, FAM161A, BRCA2, PLXNA4, LACTB2, NECTIN1, ETV7, SFT2D1, CTNNBIP1, ESRRB, SHISAL1, PNPLA4, ITGA2B, SLC35F5, PCLO, NFASC, CLMP, GRIK1, PGAP4, ABCA4, NELL1, COL8A1, SNRNP35, RTN4, KALRN, PDGFD, ARID1B, PIK3C3, PRKG2, ANKRD33, RASGEF1C, FNTB, TRIM29, SLC15A4, DYNC2H1, TNS4, FRMPD4, FTSJ3, NHEJ1, GOLGA4, PFKP, FNDC3B, P2RX3, MAP3K4, PCDHAC2, ASCC1, AFMID, ESRP2, PRKCH, SORCS3, NAP1L1, GLI2, GRIK4, POU6F2, DNAH12, QRICH2, FLNB, RBM17, CNTNAP2, CWF19L2, ANK2, RNF130, CCDC158, CA13, PCARE, KYNU, CASP6, ENTPD1, PKP2, FGF18, ALK, ADRB2, CLSTN1, CPED1, TAFA5, SYTL5, LRRC34

Column: ECE3-14-e11117-s002.xlsx-TABLE_S4-Unnamed_2
Genes (17): SORCS3, GRIK4, CA13, PRKG2, SHISAL1, POU6F2, PIK3C3, BRCA2, ESRP2, NAP1L1, TNS4, ALK, ITGA2B, ESRRG, SNRNP35, QRICH2, CLSTN1

Column: ECE3-14-e11117-s002.xlsx-TABLE_S4-Unnamed_9
Genes (61): FTO, MUC6, ATP2B3, QRICH2, LAMA5, PACRG, INPP5A, OBSCN, ABCA12, POLA1, KIAA1217, AFMID, THSD7A, GRM1, CCDC158, KMT2C, DPH6, ABCC4, IQSEC2, SEC24B, CCNP, CACNA1I, ADAM11, FOXP1, FAT3, FGF19, DPP6, ECM2, SORCS2, NRXN3, MTR, CDH4, THSD7B, EYA2, MPPED2, CDK14, KIF26A, IMPG1, VSIG10, EXT2, COLEC12, TNIK, CTBP2, PIK3CD, SUPT3H, TTC7A, ESRRG, TAFA5, PCBP4, TUBGCP5, NINJ2, CTNND2, SYN3, KALRN, DNAH11, ADCY2, LRBA, DNAJC1, SYNJ1, HIP1R, PTK7
